Paper: PMC10791933
Gene lists read by software from the paper's tables and supplementary files (Rummagene). Names were converted to human gene symbols, whatever the organism studied; row order is not kept.

Column: 11356_2023_31081_MOESM1_ESM.docx-0-Code
Genes (5): FLNB, MRPL58, PHF12, PSEN1, PSEN2
